Gene lists read by software from the paper's tables and supplementary files (Rummagene). Names were converted to human gene symbols, whatever the organism studied; row order is not kept.

Genes (15): TERT, RB1, PIK3R1, CHEK2, NF1, PIK3CG, PDGFRA, PIK3CA, CDKN2A, FGFR3, EGFR, BRAF, TP53, PTEN, MSH6
Column: mmc2.docx-0-gene
Caption: Supplementary Materials S2

Paper: PMC10024094
